Gene lists read by software from the paper's tables and supplementary files (Rummagene). Names were converted to human gene symbols, whatever the organism studied; row order is not kept.

Genes (57): ABCC3, AMER1, APC, ASXL1, ATM, BCOR, BCORL1, CARD11, CBL, CBLC, CDKN2A, CEBPA, CREBBP, CSF3R, CUX1, CYP3A4, DIS3, DNMT3A, ERG, ETV6, EZH2, FBXW7, GATA1, GATA2, GNAS, ID3, IDH1, IDH2, IKZF1, JAK2, KDM6A, KIT, KMT2A, KRAS, MAP3K7, NOTCH1, NOTCH2, NPM1, NRAS, PHF6, PIGA, PTPN11, RAD21, RB1, RUNX1, SETBP1, SETD2, SF3B1, SH2B3, SRSF2, STAG2, STAT5A, TET2, TP53, U2AF1, WT1, ZRSR2
Column: oncotarget-08-82475-s003.xls-Sheet1-Unnamed_2
Caption: mutations in 61 genes were discovered in 105 of 125 cases (84.0%) (Figure 1b, **Supplementary Table 2**)

Paper: PMC5669905
